Paper: PMC12686711 (part 2 of 2)
Gene lists read by software from the paper's tables and supplementary files (Rummagene). Names were converted to human gene symbols, whatever the organism studied; row order is not kept.

Column: mmc8.xlsx-proliferation_significant-ifn-Unnamed_9
Genes (435): ABI3BP, ACTA2, ACVR2B, ADAMTS1, ADHFE1, ADORA1, ADRB1, ADRB2, AFAP1L2, AGAP2, AHR, AJUBA, ALK, ALOX12, AMOTL2, ANG, ANPEP, APAF1, APC, APOE, AQP3, AQP5, AREG, ARHGEF4, ARID3A, ARRB1, ASF1A, ASPM, ATF4, ATF5, ATP1B1, AURKA, AURKC, AXIN1, B3GAT1, BAG3, BCAT1, BCL10, BCL11B, BCL2, BCL2L1, BCL6, BDNF, BIRC7, BRCA1, BRCA2, BRIP1, BRWD3, BTG2, BTLA, BUB1B, CABYR, CASP3, CASP7, CASP9, CAV1, CBX5, CCL5, CCN2, CCN3, CCND1, CCNG2, CD160, CD200R1, CD226, CD83, CDC25C, CDK9, CDKL3, CDKL5, CDKN1A, CDKN2C, CDKN2D, CDX2, CEBPA, CEBPG, CEL, CEP152, CFLAR, CHGA, CHRM1, CIITA, CILK1, CLDN4, CNKSR1, CNOT6L, CNR1, CNTF, COL1A1, COL4A1, CREB1, CRHR2, CRLF1, CRYAB, CSTF3, CTH, CXCR4, CXXC4, CYLD, CYP1A1, CYP1B1, CYP24A1, CYP27B1, DAB2IP, DAPK1, DDIT4, DDX39B, DEPTOR, DISC1, DIXDC1, DLL1, DLL4, DNMT3B, DOK1, DOT1L, DRD1, DUSP4, EGFR, EGLN3, EGR3, EIF2AK3, EMP1, EPHA2, EPHA4, EPHB6, ERBB3, EREG, ERRFI1, ESR2, ESRRG, ETS1, ETV6, ETV7, F2, F2RL1, F3, FAM43B, FBXW8, FERMT3, FGF19, FGF2, FGFBP1, FGFR2, FGFR3, FHL2, FLOT1, FOS, FOSL1, FOXA1, FOXC2, FOXE1, FOXE3, FOXL2, FOXN3, FOXO1, FOXO3, FRK, FRZB, FTCD, FUT3, FZD3, G0S2, GAB2, GADD45G, GALR2, GATA2, GDF15, GDPD2, GJA4, GLUL, GNAI1, GNE, GPER1, GRB7, GRHL2, GRIN2A, H1-4, H2AX, HAVCR2, HBEGF, HBP1, HEXIM1, HMGA2, HMOX1, HNF4A, HOXA5, HOXA6, HOXB13, HOXB2, HOXB9, HOXC13, HRH4, HRK, HSPA1A, HSPA8, ICAM2, ICOSLG, ID1, IFNA1, IGF1R, IGFBP1, IKBKE, IKZF2, IL11, IL13, IL22RA1, IL23A, IL3RA, IL7, IL9R, INSR, IRF1, IRS1, ITGA1, ITGA2, ITGA5, JAK2, JMJD6, JUN, KCNJ11, KCNK2, KLF11, KNDC1, KRIT1, KRT5, KSR1, LATS2, LDLRAP1, LGR4, LGR5, LIF, LMO2, LMO4, LNX1, LOXL4, LTK, LZTS2, MAK, MAP2K4, MAP3K3, MAPK15, MEIS1, MN1, MPL, MST1, MSX1, MTSS1, MTUS1, MUC2, MXD1, MXD3, MYB, MYC, MYEOV, NCOA1, NCOA2, NCOA3, NDRG1, NEUROD1, NFATC1, NKX3-1, NLK, NNAT, NOG, NOTCH3, NR1H4, NR2E1, NR4A1, NR4A2, NR5A1, NT5E, NUP214, OTX1, OXTR, P2RY2, P2RY6, PAFAH1B1, PAG1, PAX6, PBX1, PDCD4, PDE4A, PDE7A, PDGFB, PDX1, PDZD2, PEX11A, PEX11G, PFKFB3, PGF, PHLPP1, PI3, PIAS3, PIK3CB, PIK3R1, PIK3R3, PIM1, PIWIL2, PLAG1, PLAT, PLAU, PLK2, PLXDC1, PMAIP1, POLR2A, POU2F3, PPARGC1A, PPRC1, PRAME, PRDM1, PRKCA, PRKCQ, PRKD1, PROC, PROX1, PSAT1, PSEN1, PTAFR, PTCH1, PTGER4, PTHLH, PTPN13, PXN, PYGM, RAD51, RAPGEF3, RARG, RASAL1, RBL1, RBM38, RCAN1, RCAN3, RHOB, RHOBTB2, RIGI, RND3, RNF126, RNF14, RRM2B, RUNX2, RUNX3, RXRA, S100A2, SALL4, SAMD9, SASH1, SCG3, SCG5, SDR16C5, SEC14L2, SEMA3F, SENP3, SESN3, SGK1, SGK2, SGK3, SHH, SIRT1, SKA1, SLC45A3, SLC6A4, SLC7A11, SLC7A5, SLIT2, SMAD3, SMAD4, SMO, SNAI2, SOS2, SOX2, SOX4, SOX8, SP4, SPRY1, SPRY2, SQSTM1, SSBP2, SSTR2, SSTR5, ST3GAL5, STAT5A, STC2, STIM2, SUCNR1, SUFU, SYNM, TBXA2R, TERT, TFAP2C, TGFB2, TGFB3, TGFBR1, THBD, THBS1, TIAM1, TLE6, TLR3, TLR4, TNFRSF10B, TNFRSF11A, TNFRSF11B, TNFRSF1B, TNFRSF25, TNFRSF8, TNFSF10, TNFSF13B, TNFSF15, TNFSF9, TP53AIP1, TP53BP1, TP53INP1, TP73, TPPP, TREX2, TRIM21, TRPC7, TRPV4, TRPV6, TSC22D3, UCN, USP2, USP36, USP6, VAV3, VDR, VEGFA, VIPR1, VTN, WNT10B, WWC1, ZBED6, ZBTB7A, ZFPM2, ZNF217, ZNF580

Column: mmc8.xlsx-proliferation_significant-ifn-Unnamed_10
Genes (434): ABI3BP, ACTA2, ACVR2B, ADAMTS1, ADHFE1, ADORA1, ADRB1, ADRB2, AFAP1L2, AGAP2, AHR, AJUBA, ALK, ALOX12, AMOTL2, ANG, ANPEP, APAF1, APC, APOE, AQP3, AQP5, AREG, ARHGEF4, ARID3A, ARRB1, ASF1A, ASPM, ATF4, ATF5, ATP1B1, AURKA, AURKC, AXIN1, B3GAT1, BAG3, BCAT1, BCL10, BCL11B, BCL2, BCL2L1, BCL6, BDNF, BIRC7, BRCA1, BRCA2, BRIP1, BRWD3, BTG2, BTLA, BUB1B, CABYR, CASP3, CASP7, CASP9, CAV1, CBX5, CCL5, CCN2, CCND1, CCNG2, CD160, CD200R1, CD226, CD83, CDC25C, CDK9, CDKL3, CDKL5, CDKN1A, CDKN2C, CDKN2D, CDX2, CEBPA, CEBPG, CEL, CEP152, CFLAR, CHGA, CHRM1, CIITA, CILK1, CLDN4, CNKSR1, CNOT6L, CNR1, CNTF, COL1A1, COL4A1, CREB1, CRHR2, CRLF1, CRYAB, CSTF3, CTH, CXCR4, CXXC4, CYLD, CYP1A1, CYP1B1, CYP24A1, CYP27B1, DAB2IP, DAPK1, DDIT4, DDX39B, DEPTOR, DISC1, DIXDC1, DLL1, DLL4, DNMT3B, DOK1, DOT1L, DRD1, DUSP4, EGFR, EGLN3, EGR3, EIF2AK3, EMP1, EPHA2, EPHA4, EPHB6, ERBB3, EREG, ERRFI1, ESR2, ESRRG, ETS1, ETV6, ETV7, F2, F2RL1, F3, FAM43B, FBXW8, FERMT3, FGF19, FGF2, FGFBP1, FGFR2, FGFR3, FHL2, FLOT1, FOS, FOSL1, FOXA1, FOXC2, FOXE1, FOXE3, FOXL2, FOXN3, FOXO1, FOXO3, FRK, FRZB, FTCD, FUT3, FZD3, G0S2, GAB2, GADD45G, GALR2, GATA2, GDF15, GDPD2, GJA4, GLUL, GNAI1, GNE, GPER1, GRB7, GRHL2, GRIN2A, H1-4, H2AX, HAVCR2, HBEGF, HBP1, HEXIM1, HMGA2, HMOX1, HNF4A, HOXA5, HOXA6, HOXB13, HOXB2, HOXB9, HOXC13, HRH4, HRK, HSPA1A, HSPA8, ICAM2, ICOSLG, ID1, IFNA1, IGF1R, IGFBP1, IKBKE, IKZF2, IL11, IL13, IL22RA1, IL23A, IL3RA, IL7, IL9R, INSR, IRF1, IRS1, ITGA1, ITGA2, ITGA5, JAK2, JMJD6, JUN, KCNJ11, KCNK2, KLF11, KNDC1, KRIT1, KRT5, KSR1, LATS2, LDLRAP1, LGR4, LGR5, LIF, LMO2, LMO4, LNX1, LOXL4, LTK, LZTS2, MAK, MAP2K4, MAP3K3, MAPK15, MEIS1, MN1, MPL, MST1, MSX1, MTSS1, MTUS1, MUC2, MXD1, MXD3, MYB, MYC, MYEOV, NCOA1, NCOA2, NCOA3, NDRG1, NEUROD1, NFATC1, NKX3-1, NLK, NNAT, NOG, NOTCH3, NR1H4, NR2E1, NR4A1, NR4A2, NR5A1, NT5E, NUP214, OTX1, OXTR, P2RY2, P2RY6, PAFAH1B1, PAG1, PAX6, PBX1, PDCD4, PDE4A, PDE7A, PDGFB, PDX1, PDZD2, PEX11A, PEX11G, PFKFB3, PGF, PHLPP1, PI3, PIAS3, PIK3CB, PIK3R1, PIK3R3, PIM1, PIWIL2, PLAG1, PLAT, PLAU, PLK2, PLXDC1, PMAIP1, POLR2A, POU2F3, PPARGC1A, PPRC1, PRAME, PRDM1, PRKCA, PRKCQ, PRKD1, PROC, PROX1, PSAT1, PSEN1, PTAFR, PTCH1, PTGER4, PTHLH, PTPN13, PXN, PYGM, RAD51, RAPGEF3, RARG, RASAL1, RBL1, RBM38, RCAN1, RCAN3, RHOB, RHOBTB2, RIGI, RND3, RNF126, RNF14, RRM2B, RUNX2, RUNX3, RXRA, S100A2, SALL4, SAMD9, SASH1, SCG3, SCG5, SDR16C5, SEC14L2, SEMA3F, SENP3, SESN3, SGK1, SGK2, SGK3, SHH, SIRT1, SKA1, SLC45A3, SLC6A4, SLC7A11, SLC7A5, SLIT2, SMAD3, SMAD4, SMO, SNAI2, SOS2, SOX2, SOX4, SOX8, SP4, SPRY1, SPRY2, SQSTM1, SSBP2, SSTR2, SSTR5, ST3GAL5, STAT5A, STC2, STIM2, SUCNR1, SUFU, SYNM, TBXA2R, TERT, TFAP2C, TGFB2, TGFB3, TGFBR1, THBD, THBS1, TIAM1, TLE6, TLR3, TLR4, TNFRSF10B, TNFRSF11A, TNFRSF11B, TNFRSF1B, TNFRSF25, TNFRSF8, TNFSF10, TNFSF13B, TNFSF15, TNFSF9, TP53AIP1, TP53BP1, TP53INP1, TP73, TPPP, TREX2, TRIM21, TRPC7, TRPV4, TRPV6, TSC22D3, UCN, USP2, USP36, USP6, VAV3, VDR, VEGFA, VIPR1, VTN, WNT10B, WWC1, ZBED6, ZBTB7A, ZFPM2, ZNF217, ZNF580

Column: mmc9.xlsx-proliferation_significant-Unnamed_9
Genes (519): ABI3BP, ACE2, ACO1, ACTA2, ACVR1C, ACVR2B, ADAMTS1, ADGRA2, ADHFE1, ADM, ADORA1, ADRA1B, ADRA2A, ADRB1, ADRB2, AEBP1, AFAP1L2, AGAP2, AHR, AJUBA, ALDH1A1, ALK, ALOX12, ANG, ANGPTL6, ANPEP, ANXA10, APAF1, APOE, AQP3, AQP5, AREG, ARHGEF4, ARID3A, ARRB1, ASF1A, ATF3, ATF4, AURKA, AURKC, BBC3, BCAT1, BCL10, BCL2L1, BCL6, BCL9, BRCA1, BRIP1, BTC, BTLA, BUB1B, CA9, CABYR, CASP7, CASP9, CAV1, CBX5, CCL20, CCN2, CCN3, CCND1, CCND2, CCNG2, CD200R1, CD247, CD274, CD37, CD83, CDC25A, CDC25C, CDH17, CDH2, CDK9, CDKL3, CDKL5, CDKN1A, CDKN1C, CDKN2B, CDKN2C, CDX1, CDX2, CEACAM1, CEBPD, CEBPG, CEL, CEMIP, CEP152, CEP192, CFLAR, CHGA, CHI3L2, CHKA, CHRM1, CIITA, CILK1, CLCA1, CNKSR1, CNOT6L, CNR1, CNTF, COL1A1, COL4A1, CRHR2, CRLF2, CRYAB, CSF1, CSTF3, CTH, CTSS, CXCL3, CXCR4, CXXC4, CYLD, CYP1A1, CYP1B1, CYP24A1, CYP27B1, CYP2J2, DAB2IP, DAPK1, DDIT4, DDX39B, DDX3Y, DEPTOR, DISC1, DISP1, DIXDC1, DKK1, DLL1, DNMT3B, DOK1, DOT1L, DPH1, DRD1, DUSP4, E2F2, EDN1, EGFR, EGR1, EGR3, EIF2AK3, EMP1, EPHA2, ERBB3, ERBB4, EREG, ERRFI1, ESR2, ESRRG, ETS1, ETS2, ETV1, ETV6, ETV7, F3, FAM43B, FAP, FBLN5, FBXW8, FCRLB, FGF19, FGF3, FGF9, FGFBP1, FGFR2, FGFR3, FHL2, FLOT1, FLT3LG, FN1, FOS, FOSL1, FOXA2, FOXE1, FOXE3, FOXN3, FOXO1, FOXO3, FRK, FRZB, FUT3, FXYD3, FYN, FZD3, G0S2, GAB1, GABRA2, GADD45G, GALR2, GATA2, GATA3, GBP1, GBP5, GDF15, GDPD2, GJA1, GJA4, GLUL, GNE, GPER1, GPR37, GRB7, GRHL2, GRIN2A, GRK5, GUCY2C, H1-4, H2AX, HAVCR2, HBEGF, HBP1, HCLS1, HES1, HEXIM1, HHAT, HHIP, HLA-B, HLX, HMOX1, HNF4A, HOXA5, HOXA6, HOXB13, HOXB2, HOXB4, HOXB9, HOXC13, HRH4, HRK, HSPA1A, HTR2B, ICAM1, ICOSLG, ID1, ID2, IFI16, IFITM1, IFNA1, IGF1R, IGFBP1, IGFBP2, IGFBP5, IHH, IKBKE, IKZF1, IKZF2, IL13, IL15, IL15RA, IL1B, IL22RA1, IL23A, IL2RG, IL31RA, IL32, IL3RA, IL7, IL7R, INSR, IRF1, IRS1, ISG15, ITGA1, ITGA2, ITGA4, ITGA5, ITGAM, ITGB2, JAK2, JUN, KCNK2, KCNMA1, KCNN4, KLF4, KLF6, KNDC1, KSR1, LDLRAP1, LGALS9, LGR4, LGR5, LIF, LMO2, LMO4, LNX1, LOX, LOXL4, LRRK2, LTB4R, LTK, LZTS2, MAD1L1, MAK, MAP1LC3B, MAP3K3, MAPK15, MCL1, MEIS1, MEP1A, MERTK, MITF, MME, MN1, MSX1, MTUS1, MUC1, MUC13, MUC2, MUC4, MXD3, MYC, MYD88, MYEOV, NCOA1, NCOA2, NEDD9, NEUROD1, NFATC1, NKX3-1, NLK, NNAT, NOD1, NOTCH3, NOX1, NR1H4, NR2E1, NR3C1, NR4A1, NR4A2, NR5A1, NT5E, NTRK2, NUP214, NUPR1, OGFR, OTX1, OXTR, P2RX5, P2RY2, P2RY6, PAG1, PARM1, PARP10, PARP9, PAX2, PAX6, PDCD4, PDE4A, PDE7A, PDGFB, PDGFRB, PDX1, PDZD2, PEX11A, PFKFB3, PGF, PHLPP1, PIAS3, PIK3CB, PIK3R1, PIK3R3, PIM1, PIWIL1, PIWIL2, PLAG1, PLAU, PLK2, PLSCR1, PMAIP1, PML, POLR2A, POU2F3, POU3F2, POU6F1, PPARGC1A, PPRC1, PRAME, PRDM1, PRKAR2B, PRKCA, PRKCB, PRKCQ, PRKD1, PRKD2, PROC, PROM1, PROX1, PSAT1, PTAFR, PTCH1, PTGER2, PTHLH, PTPN13, PTPN4, PTPRJ, PXDN, PYGM, RAPGEF3, RARG, RARRES2, RASAL1, RASGRP3, RBBP6, RBCK1, RBL1, RBM38, RCAN3, RIGI, RNF14, RNF31, RRM2B, RXRA, S100A14, S100P, SALL4, SAMD9, SAMHD1, SASH1, SCG3, SCG5, SENP3, SERPINE1, SESN3, SFRP1, SGK1, SGK2, SGK3, SHH, SIRT1, SIX1, SLC45A3, SLC6A4, SLC7A11, SLC7A5, SLIT2, SMAD3, SMAD4, SMO, SNAI2, SOCS1, SOCS3, SOS2, SOX2, SOX4, SOX8, SOX9, SP4, SPARC, SPRED3, SPRY1, SQSTM1, SSBP2, SSTR2, SSTR5, ST3GAL5, STAT1, STAT3, STAT5A, STC2, SUCNR1, SUFU, SYNM, TBX3, TCF21, TERT, TFAP2C, TFF1, TFF3, TGFB2, TGFB3, TGFBR1, THBD, THBS1, THY1, TIAM1, TLR3, TLR4, TNFRSF10B, TNFRSF11B, TNFRSF14, TNFRSF25, TNFRSF8, TNFSF10, TNFSF13B, TNFSF15, TNFSF9, TP53AIP1, TP53BP1, TP53INP1, TP73, TPPP, TREX2, TRIM21, TRIM22, TRPC7, TRPV4, TSC22D3, TUBA8, TYMP, UCHL1, UCN, ULK1, USF1, USP36, USP6, VASH1, VAV1, VAV3, VDR, VEGFA, VIPR1, VTN, WNT10B, ZAP70, ZBED6, ZBTB7A, ZFPM2, ZNF217, ZNF580

Column: mmc9.xlsx-proliferation_significant-Unnamed_10
Genes (518): ABI3BP, ACE2, ACO1, ACTA2, ACVR1C, ACVR2B, ADAMTS1, ADGRA2, ADHFE1, ADM, ADORA1, ADRA1B, ADRA2A, ADRB1, ADRB2, AEBP1, AFAP1L2, AGAP2, AHR, AJUBA, ALDH1A1, ALK, ALOX12, ANG, ANGPTL6, ANPEP, ANXA10, APAF1, APOE, AQP3, AQP5, AREG, ARHGEF4, ARID3A, ARRB1, ASF1A, ATF3, ATF4, AURKA, AURKC, BBC3, BCAT1, BCL10, BCL2L1, BCL6, BCL9, BRCA1, BRIP1, BTC, BTLA, BUB1B, CA9, CABYR, CASP7, CASP9, CAV1, CBX5, CCL20, CCN2, CCND1, CCND2, CCNG2, CD200R1, CD247, CD274, CD37, CD83, CDC25A, CDC25C, CDH17, CDH2, CDK9, CDKL3, CDKL5, CDKN1A, CDKN1C, CDKN2B, CDKN2C, CDX1, CDX2, CEACAM1, CEBPD, CEBPG, CEL, CEMIP, CEP152, CEP192, CFLAR, CHGA, CHI3L2, CHKA, CHRM1, CIITA, CILK1, CLCA1, CNKSR1, CNOT6L, CNR1, CNTF, COL1A1, COL4A1, CRHR2, CRLF2, CRYAB, CSF1, CSTF3, CTH, CTSS, CXCL3, CXCR4, CXXC4, CYLD, CYP1A1, CYP1B1, CYP24A1, CYP27B1, CYP2J2, DAB2IP, DAPK1, DDIT4, DDX39B, DDX3Y, DEPTOR, DISC1, DISP1, DIXDC1, DKK1, DLL1, DNMT3B, DOK1, DOT1L, DPH1, DRD1, DUSP4, E2F2, EDN1, EGFR, EGR1, EGR3, EIF2AK3, EMP1, EPHA2, ERBB3, ERBB4, EREG, ERRFI1, ESR2, ESRRG, ETS1, ETS2, ETV1, ETV6, ETV7, F3, FAM43B, FAP, FBLN5, FBXW8, FCRLB, FGF19, FGF3, FGF9, FGFBP1, FGFR2, FGFR3, FHL2, FLOT1, FLT3LG, FN1, FOS, FOSL1, FOXA2, FOXE1, FOXE3, FOXN3, FOXO1, FOXO3, FRK, FRZB, FUT3, FXYD3, FYN, FZD3, G0S2, GAB1, GABRA2, GADD45G, GALR2, GATA2, GATA3, GBP1, GBP5, GDF15, GDPD2, GJA1, GJA4, GLUL, GNE, GPER1, GPR37, GRB7, GRHL2, GRIN2A, GRK5, GUCY2C, H1-4, H2AX, HAVCR2, HBEGF, HBP1, HCLS1, HES1, HEXIM1, HHAT, HHIP, HLA-B, HLX, HMOX1, HNF4A, HOXA5, HOXA6, HOXB13, HOXB2, HOXB4, HOXB9, HOXC13, HRH4, HRK, HSPA1A, HTR2B, ICAM1, ICOSLG, ID1, ID2, IFI16, IFITM1, IFNA1, IGF1R, IGFBP1, IGFBP2, IGFBP5, IHH, IKBKE, IKZF1, IKZF2, IL13, IL15, IL15RA, IL1B, IL22RA1, IL23A, IL2RG, IL31RA, IL32, IL3RA, IL7, IL7R, INSR, IRF1, IRS1, ISG15, ITGA1, ITGA2, ITGA4, ITGA5, ITGAM, ITGB2, JAK2, JUN, KCNK2, KCNMA1, KCNN4, KLF4, KLF6, KNDC1, KSR1, LDLRAP1, LGALS9, LGR4, LGR5, LIF, LMO2, LMO4, LNX1, LOX, LOXL4, LRRK2, LTB4R, LTK, LZTS2, MAD1L1, MAK, MAP1LC3B, MAP3K3, MAPK15, MCL1, MEIS1, MEP1A, MERTK, MITF, MME, MN1, MSX1, MTUS1, MUC1, MUC13, MUC2, MUC4, MXD3, MYC, MYD88, MYEOV, NCOA1, NCOA2, NEDD9, NEUROD1, NFATC1, NKX3-1, NLK, NNAT, NOD1, NOTCH3, NOX1, NR1H4, NR2E1, NR3C1, NR4A1, NR4A2, NR5A1, NT5E, NTRK2, NUP214, NUPR1, OGFR, OTX1, OXTR, P2RX5, P2RY2, P2RY6, PAG1, PARM1, PARP10, PARP9, PAX2, PAX6, PDCD4, PDE4A, PDE7A, PDGFB, PDGFRB, PDX1, PDZD2, PEX11A, PFKFB3, PGF, PHLPP1, PIAS3, PIK3CB, PIK3R1, PIK3R3, PIM1, PIWIL1, PIWIL2, PLAG1, PLAU, PLK2, PLSCR1, PMAIP1, PML, POLR2A, POU2F3, POU3F2, POU6F1, PPARGC1A, PPRC1, PRAME, PRDM1, PRKAR2B, PRKCA, PRKCB, PRKCQ, PRKD1, PRKD2, PROC, PROM1, PROX1, PSAT1, PTAFR, PTCH1, PTGER2, PTHLH, PTPN13, PTPN4, PTPRJ, PXDN, PYGM, RAPGEF3, RARG, RARRES2, RASAL1, RASGRP3, RBBP6, RBCK1, RBL1, RBM38, RCAN3, RIGI, RNF14, RNF31, RRM2B, RXRA, S100A14, S100P, SALL4, SAMD9, SAMHD1, SASH1, SCG3, SCG5, SENP3, SERPINE1, SESN3, SFRP1, SGK1, SGK2, SGK3, SHH, SIRT1, SIX1, SLC45A3, SLC6A4, SLC7A11, SLC7A5, SLIT2, SMAD3, SMAD4, SMO, SNAI2, SOCS1, SOCS3, SOS2, SOX2, SOX4, SOX8, SOX9, SP4, SPARC, SPRED3, SPRY1, SQSTM1, SSBP2, SSTR2, SSTR5, ST3GAL5, STAT1, STAT3, STAT5A, STC2, SUCNR1, SUFU, SYNM, TBX3, TCF21, TERT, TFAP2C, TFF1, TFF3, TGFB2, TGFB3, TGFBR1, THBD, THBS1, THY1, TIAM1, TLR3, TLR4, TNFRSF10B, TNFRSF11B, TNFRSF14, TNFRSF25, TNFRSF8, TNFSF10, TNFSF13B, TNFSF15, TNFSF9, TP53AIP1, TP53BP1, TP53INP1, TP73, TPPP, TREX2, TRIM21, TRIM22, TRPC7, TRPV4, TSC22D3, TUBA8, TYMP, UCHL1, UCN, ULK1, USF1, USP36, USP6, VASH1, VAV1, VAV3, VDR, VEGFA, VIPR1, VTN, WNT10B, ZAP70, ZBED6, ZBTB7A, ZFPM2, ZNF217, ZNF580
